Source: Rummagene, which extracts columns of genes from supplementary tables. Genes are given as human symbols even where the study used another organism, and not in the table's order.

Genes (11): APOE, CAT, CFH, CFI, GPX1, GSR, H6PD, PTX3, SOD1, SOD2, TLR4
Column: ijms-20-06028.nxml--Human_Gene
Caption: Cosmo Genetech, Inc. (Seoul, Korea). The primer pairs which we used were listed in **Table 1**  The primers sequences were as followsPTX3G6PDHGSRGPX1SOD1SOD2CATCFHCFIAPOETLR4β-actin

Paper: PMC6928709
